Paper: PMC9222649
Gene lists read by software from the paper's tables and supplementary files (Rummagene). Names were converted to human gene symbols, whatever the organism studied; row order is not kept.

Column: main.nxml--Gene
Caption: ambulatory and severe hospitalized patients. It was also nominally associated with susceptibility and severity (**Table 3**)  Association of human genetic variants with susceptibility to COVID-19 and phenotype severityLZTFL1CCL2APOEABOFURINNOTCH4DPP9IL6OAS1
Genes (9): ABO APOE CCL2 DPP9 FURIN IL6 LZTFL1 NOTCH4 OAS1

Column: mmc3.xlsx-Suppl_table_4-Supplementary_table_4_Effect_sizes_and_p-values_from_association_testing_in_the_training_dataset_used_for_susceptibility_PRS_construction
Genes (14): APOE CCL2 CCR5 CD209 DPP9 FURIN HAS2 HLA-G IFNAR2 IFNG IL4 LZTFL1 MBL2 OAS1

Column: mmc3.xlsx-Suppl_table_5-Unnamed_1
Genes (13): ABO APOE CD14 CD209 FURIN HAS2 HLA-G IFNG IL6 IVNS1ABP LZTFL1 NOTCH4 TMPRSS2

Column: mmc3.xlsx-Suppl_table_7-Unnamed_1; mmc3.xlsx-Suppl_table_8-Unnamed_1
Genes (23): ABO AHSG APOE CCHCR1 CCL2 CCL5 CD14 CD209 FURIN HAS2 ICAM3 IFITM3 IFNAR2 IFNG IL4 IL6 IVNS1ABP LZTFL1 MX1 NOTCH4 OAS1 TMPRSS2 TYK2
